Paper: PMC7851155
Source: Rummagene, which extracts columns of genes from supplementary tables. Genes are given as human symbols even where the study used another organism, and not in the table's order.

Column: 41467_2021_20935_MOESM3_ESM.xlsx-Gene_lists_on_each_IMPACT_panel-Gene_Name
Caption: To assess the predictive value of pretreatment NLR, we analyzed data for **1**  Supplementary Data 1
Genes (467): MAP3K13, KMT5A, CRLF2, RRAGC, SDHD, TMPRSS2, FGF3, VHL, BRAF, SMARCD1, EZH1, IL10, CDKN1A, AURKB, AMER1, CUL3, NFE2L2, BCL6, INHBA, ERBB2, GPS2, FAT1, SF3B1, ERG, NCOA3, MAX, HNF1A, BTK, NBN, GREM1, MAP2K4, RXRA, INPP4B, FGFR2, SYK, EIF4E, BBC3, ETV6, MRE11, STK11, TSC1, RAD51, RHEB, TNFRSF14, PNRC1, ACVR1, IFNGR1, PDGFRA, HLA-B, RAD54L, CHEK2, INHA, RAD50, SPEN, CCND1, REL, TAP2, AURKA, PHOX2B, MAP2K2, DICER1, LATS2, TOP1, PDGFRB, PPP6C, EPHB1, DNMT3A, MEF2B, ERRFI1, MST1, CRKL, H3C13, PIK3R3, KIT, PAK5, CD274, FH, CEBPA, TET2, RHOA, JAK3, H3-5, CTCF, CSF3R, KRAS, CCND2, CDK6, CDK12, NRAS, AXL, WHR1, RAD21, ETV1, TCF3, MST1R, POLE, RAD51D, CDC42, PTPRD, MAPK3, EIF1AX, RBM10, CD276, MLH1, FGFR3, ZFHX3, PRKAR1A, DIS3, FGF4, DROSHA, PPP2R1A, PTPRT, MSH6, COP1, IRS2, H3C7, IRS1, CIC, STK40, CBFB, SOX17, ERF, TBX3, H3C6, LATS1, ARID1B, SMAD2, TERT, PTP4A1, RET, MAP3K14, RB1, CSF1R, AKT2, PTCH1, CDKN2A, AXIN1, PAX5, PIK3CG, PIK3CB, CDC73, EPHA7, GNAQ, H3C8, JUN, EZH2, CALR, STAG2, EIF4A2, BMPR1A, EGFL7, FGFR1, ELOC, CENPA, ATRX, HGF, CDKN1B, H3C10, MYCL, KMT2A, PIM1, KLF4, RICTOR, GATA2, BIRC3, TET1, NOTCH2, ABRAXAS1, CARD11, MYOD1, BCL10, GSK3B, LMO1, TGFBR1, ARID5B, IGF1R, PDCD1, EPHA3, SRSF2, NSD2, BRCA1, NKX3-1, APC, IGF2, EPAS1, PPP4R2, BAP1, MDM4, ARAF, DUSP4, TSC2, EGFR, H1-2, MYC, SDHAF2, ID3, NCOR1, RIT1, SOX2, FLCN, CDH1, BRD4, NPM1, MITF, CDKN2B, PIK3R1, RASA1, DNMT1, ASXL1, MAP3K1, KNSTRN, HOXB13, TAP1, PMS2, STAT5B, MAPKAP1, AR, RNF43, H3-3B, ALK, CD79B, FOXP1, GRIN2A, ASXL2, ABL1, CREBBP, CASP8, EED, MEN1, SESN3, MDM2, MYCN, KDR, ATR, ERCC2, TRAF2, TP63, TENT5C, TNFAIP3, PIK3C2G, FLT1, SDHB, WWTR1, INPPL1, MSH2, MET, MALT1, UPF1, CD79A, ESR1, FOXO1, SH2B3, WT1, JAK2, SOS1, PRKCI, BRIP1, RTEL1, NTRK3, IGF1, PDCD1LG2, IL7R, CSDE1, PLCG2, PDPK1, FANCA, SPOP, KDM5A, IDH2, MPL, RAC2, ICOSLG, RPS6KA4, DCUN1D1, VTCN1, NOTCH4, PPARG, VEGFA, NUF2, E2F3, TP53BP1, RPS6KB2, ERBB3, ANKRD11, ROS1, CDKN2C, FOXL2, ZRSR2, BCOR, SUFU, H3C12, DAXX, SOX9, KMT2B, H3C1, GNAS, RECQL4, CBL, MED12, FYN, ARID1A, MUTYH, PTPN11, RAD52, KDM6A, SDHA, H3C14, MSI2, FANCC, IDH1, GATA3, JAK1, FLT3, MYD88, NEGR1, CYLD, MSH3, SESN1, EPHA5, H3C4, KDM5C, PTEN, ERCC5, YES1, NTRK1, CYSLTR2, U2AF1, XPO1, MAP2K1, SETD2, SMAD3, INSR, PTPRS, BABAM1, MDC1, BCL2L11, PMS1, BCL2, RAB35, CHEK1, EPCAM, FGF19, MTOR, H3-3A, TP53, NKX2-1, CTNNB1, SLX4, PIK3R2, NF2, PMAIP1, RECQL, PAK1, PIK3CA, PRKN, FGFR4, RYBP, H3C11, LYN, RPTOR, XRCC2, KEAP1, PGR, SHOC2, XIAP, IRF4, POLD1, NSD1, NUP93, CXCR4, INPP4A, FOXA1, MGA, DNMT3B, RRAS, TEK, H3C2, SMAD4, FUBP1, AXIN2, ATM, DNAJB1, PLK2, GNA11, SMARCA4, KMT2C, EP300, SUZ12, PRKD1, RAD51B, BLM, SMO, NOTCH1, ARID2, MCL1, NTHL1, CCND3, ALOX12B, HRAS, H3C3, TGFBR2, SHQ1, PBRM1, BCL2L1, PARP1, PPM1D, NSD3, PRDM1, ERCC4, CCNE1, H3-4, TRAF7, ERBB4, CCNQ, SESN2, SPRED1, IKBKE, TMEM127, IKZF1, FBXW7, BRCA2, CDK4, PIK3C3, RAF1, YAP1, PREX2, AGO2, RARA, GLI1, H2BC5, SDHC, NFKBIA, NTRK2, ERCC3, SMARCB1, B2M, TCF7L2, STAT3, RAC1, CTLA4, CARM1, SRC, MSI1, DDR2, TSHR, RUNX1, SMYD3, NOTCH3, SOCS1, FLT4, SH2D1A, ELF3, PALB2, GATA1, RAD51C, HLA-A, PRDM14, NF1, AKT3, STAT5A, CDK8, DOT1L, RRAS2, PIK3CD, MAPK1, BARD1, AKT1
